Paper: PMC4005894
Source: Rummagene, which extracts columns of genes from supplementary tables. Genes are given as human symbols even where the study used another organism, and not in the table's order.

Column: nihms572915.nxml--Receptor
Caption: key role in shaping subsequent adaptive immune responses. There are 10 TLRs in human (**Table 1**)  10 TLRs in humanTLR1TLR2TLR3TLR4TLR5TLR6TirapTLR7TLR8TLR9TLR10
Genes (10): TLR1 TLR6 TLR10 TLR4 TLR2 TLR5 TLR9 TLR3 TLR7 TLR8
